Gene lists read by software from the paper's tables and supplementary files (Rummagene). Names were converted to human gene symbols, whatever the organism studied; row order is not kept.

Genes (5): ARID1A, ARID1B, CHEK2, EPHA5, FGFR1
Column: MCS002378Bal.nxml--Gene
Caption: gene was identified. In addition, five variants of unknown clinical significance were also identified (**Table 1**)  Variants detected by next-generation sequencing analysis of tumor tissueFGFR1ARID1AARID1BCHEK2EPHA5MLL2

Paper: PMC5880259
